Paper: PMC5071887 (part 5 of 12)
Gene lists read by software from the paper's tables and supplementary files (Rummagene). Names were converted to human gene symbols, whatever the organism studied; row order is not kept.

Column: srep35270-s4.xls-UCS_0_1_hESC-Gene
Caption: Supplementary Table 1-3
Genes (1040): MAN1B1 MPZL3 GAST STIL TNPO2 WDR88 MAPK6 DENND4C GRIA3 ILDR1 TCF20 MCM2 KHSRP NCF1 OR10Z1 BPIFC PIP5K1A DVL3 ZNF80 TUFM DENND2B TLNRD1 ZC3H7B AGRN AKAP4 SERHL2 ALDH4A1 NBPF15 OTUB1 INPP5D PLK3 F5 SCN2A GLP2R ZCWPW1 KRT4 NCKAP1 UBXN10 C1orf35 ABCD2 CCNI HTRA4 CD55 SECISBP2 NPC1L1 ALPK3 BFAR LRIF1 PYHIN1 OR5L1 KREMEN2 OSBPL6 SPIN1 CNTNAP3 CELSR3 EIF4H FOLR3 TMEM63A OR2A14 ANTXR1 NTRK2 EPS15 JTB TTC22 MYH9 LYST TMPRSS4 NLRP1 RIN2 RIMOC1 NR4A3 SCP2 SLC35B2 KLHL4 FANCC TRPC6 PLCL2 DCHS1 LRP3 EFHC1 KLHDC7A ALOX15 CRYBG2 ACTA1 CAPZB ANKS1B DHX29 TCHH CELSR2 GOLGA6B CLIC4 LCE1B TRIP12 OR52W1 GPATCH8 LGALS9 TBC1D1 MAPK7 PRAM1 ZNF585A RERE GNAS NPR1 CXCL16 ASAP3 ECSIT OR1A1 SLC4A7 RASGRF2 SPOP ARMCX5-GPRASP2 TNFRSF6B CCDC107 SLC16A11 REXO1 RGS3 SLC6A9 IL36G PRPF4 MALSU1 TIGIT FOCAD TRHDE YPEL4 DNAH1 UBR4 IDH3G PXT1 ZNF730 SYDE2 ZDHHC7 SARM1 MUC2 EMSY CNTN4 ING3 FAM222A EIF1 ZNF254 MAPK8IP3 CYP4X1 KAT2B PBX2 MAEL ADAMTSL1 RIMS2 FCGBP NUDT5 PSMA1 MRPL11 NR2F2 CTBP1 AHDC1 RLIM XYLT1 MTHFD2L MUC16 RNF214 RD3 ECEL1 IGSF10 CHRND ZNF280D RHBDL3 SMU1 SLC39A9 HS3ST3A1 JARID2 TMEM125 MYF5 RASSF7 DHCR24 PAK4 CCR3 EDAR ZNF654 RIC8B HEPHL1 NBPF1 UNC13C TPH2 IP6K1 MMEL1 CD86 TAF6L ZNF33A FBLN2 SHOC1 EXOSC3 ANKRD11 NFX1 MYD88 RPL3L POLR3F ACTN4 MRPL37 ILF3 UTRN SLC17A5 NAA35 GALNT3 CD248 SMC2 AKR1B15 DNAH3 MOCOS C1QB CRBN PTPRF OR4C3 MYH4 MAP1S RASSF5 DARS2 PARP9 MOCS3 RPTN ARHGAP27 MARCHF2 CDKN2B GMCL1 DOCK4 TEX10 POLQ HPCAL4 ITSN2 ACVR1B DHX58 C11orf65 KCNA3 ZNF37A HECW2 DNASE1 SLC5A7 TRIM14 TPO HPX CRIP3 IGHMBP2 WDR72 GMIP H2AC20 KNDC1 GP2 CCDC141 PAQR7 PPP1R18 MORC4 CCND1 CGN KCNK5 SLC35G3 DISP3 NF1 TASP1 ALDH1A1 FIG4 UQCRC1 COQ8A GOT1 GRAMD1A ARHGEF10L ATOSB RRP36 CCDC6 UACA RPRD2 PKN2 LGR6 GARIN4 CFAP68 DNER UNC5D RPS6KC1 PCSK7 SH2B3 B4GALNT2 CSF2RB GCC2 SHQ1 IFT74 RPS28 CR1 ACTL9 PDZD2 MAB21L4 MYH8 APOB PCSK9 NCBP1 MED13L SLC26A3 CHI3L1 LHX8 COQ7 CD1E PXDN L3MBTL2 ITPR1 DYRK1B PLXNB2 AGMO UBA2 MYRIP BRD1 SPAG5 RIMBP2 CCDC30 OR51A2 CTRB1 OR2S2 TRHR RFC5 ANKZF1 JMJD4 IPO11 ZNF676 PTPN13 SLC41A2 TRPM6 TMEM215 DHRS7B PIP5K1C HCRTR2 CEP89 CYP26A1 DNMT3B ALOX12 GRM6 COL24A1 PTPN23 PLCD1 ARHGAP29 HMGCS2 OR5I1 CTCFL SMCP KLHL20 CD3E KTI12 HSPA6 CCDC159 PHACTR3 PLD3 SPAG17 MAN2A2 EIF3I DPF1 SLC24A2 ZFP36L2 ACACB RANBP2 PRODH2 ZC3H12B SLC71A2 RAD9A LARP4 AKR1E2 NRDC TEKT4 BAK1 SRRM1 ERBB2 MUC5B MTMR11 PGBD5 SBK1 TPRN TMEM106A HSPB7 ZNF383 DHPS LTA KDM4B HNRNPL ZNF174 IQGAP1 DLST FXYD5 ZFC3H1 TDRD10 ITGA10 OR2C1 ZC3H6 HMGCL OPRM1 COL11A2 HIPK1 PEAK1 HK2 OBSCN GIGYF1 FAM111A ZBTB7B PRKAR2A BMAL1 DNAH9 SMAP1 ZNF567 CNOT10 DENND2C RALGAPB KRTAP3-1 CCL14 CORO6 SCN3A THAP8 EIF3D COL5A3 KRT37 ZNF785 HIVEP1 PARP8 EBF2 ABCA12 EPHA2 DOCK6 SPIRE2 FSD2 PLIN3 CUL9 DAGLA MMP1 SCN2B COL22A1 CTCF LRRC43 ATP8B2 ZC3H18 ADIPOR1 AEBP1 ALAS2 EFNB3 ZNF462 KIAA1217 SNRPA CASR IQCN AIP CDK5RAP3 TRIM17 ABCA2 CCDC66 CAD ALKBH2 CILP2 RPS2 GIT2 LIN7A HDAC5 YARS1 GPR78 CD1B CLCNKA PPRC1 JUP PAMR1 SRCIN1 CRACD ACADS FARSB EBF1 EEF1A1 ZC3H11A GPATCH2 ICAM4 EPHB2 OR6K2 FUCA1 SMIM43 ARPP21 HTR1E DLEC1 LMCD1 CRTC2 PLK1 HOXB9 PGLYRP4 APLP1 OR5T1 NCAPH2 CFAP100 ASPM NBPF10 RGPD3 ACACA ZNF775 SLC25A42 NSL1 FLG BNC2 RAB42 DISP1 INSC WNT4 ELAVL2 ABCA13 AHNAK2 ZNF408 RO60 CNTNAP1 MYOM3 ILDR2 SUSD5 COX6A1 JAK3 CHRM3 MTR CFAP251 NBPF14 COL20A1 CDHR5 DSCAML1 PLEKHA6 MYO7A PHRF1 OR5AS1 CYSLTR1 LINGO4 TTC7B ERMP1 PYGM SNRPC UBXN7 SACK1G MORC1 CSMD2 LCE2C UNC13B MYLK2 ULK1 PTPRG NSUN3 IVNS1ABP GRIK3 KCNC4 CSTF2 SREBF2 FBLN1 PML HFM1 A2ML1 KIAA2013 CEP128 YJEFN3 TMUB2 PSME3 OR6A2 KRTAP4-6 SMARCA5 LRRTM3 CCNE2 MERTK HCN4 TOPORS NTRK3 WNT10A SDF4 ATP13A2 TPX2 CYRIA NFATC2 RAP1A TMPRSS13 KCNQ4 PADI1 CREBBP PTPRD SLC25A51 TCTN1 H2AC16 IL17REL CYP4Z1 LEFTY2 CPLANE1 FCHSD2 OR10X1 NUB1 DNAH7 ZNF513 CATSPERT LMX1B CD80 STK32C PIF1 SRM FANCE DZIP3 TOB2 ANXA5 IL5RA RYR1 P2RX7 MPRIP LRRC46 AGR3 FBXO24 OR51G1 CIMAP2 SLC28A3 DHX16 UNC119 MLLT3 SAMD4B PLAA RHCG CRB1 LRRC7 MYCT1 FFAR2 SYNGAP1 H2AC15 HRNR DST ADGRB3 GAS2L2 OPRD1 GRIA4 NUP153 CROCC RNF32 TRAPPC11 MLLT1 FLG2 CRNN SYCP2 REV1 ZNF260 DNAJB8 KLHL31 SHANK2 PDCD5 NIBAN1 TSHZ3 CARMIL2 NAGLU MEGF6 DHCR7 CPNE4 SULT1C3 HSD3B2 IL36R SCN11A EXO1 CACNA1S UBXN1 CLCC1 ATXN7L3 PUM1 MGLL ABCA3 CYP4B1 SNTA1 SAP130 OR10K1 PRIM2 SYT17 GOLGB1 PITPNM2 COL27A1 LY6G5B GNB5 VPS52 GPR137 VPS4B NFE2L2 KLHL25 MGAT3 HIVEP3 UXS1 SCGB1D2 ZNF792 PODN ATP8B4 KPRP HLA-G FCHO1 MYF6 DYNC2H1 KCNT2 GPR61 GALC TMEM97 IFI16 PROS1 TRIM62 TRPM2 ZNF536 DCTN1 EIF4ENIF1 ZNF683 SLC35D3 SULT1A1 OR13C8 TRIM5 SFTPB GPR39 B4GALNT3 RAP1GAP2 FGFRL1 XKRX WWOX RLF BTNL2 LCE1A AHNAK TUBB3 DIP2A TRPM8 EEIG2 PPFIA4 CACNB4 SIN3A TUBA4B HEATR1 FLRT1 ZNF735 CASZ1 CDK10 ASPHD1 DDN ABCB9 SEC11A DEF6 MKI67 EXD3 GLCE KRTAP10-8 RAD54L ZNF687 ADAM17 CELA2B PDIA4 RIPOR1 PLXDC1 DHX9 SLC7A6 CELSR1 ITGA9 SPG7 VPS13D NCKAP5 CARD11 NLRC3 NOTCH4 ZNF799 NFATC3 KRTAP5-5 NPY HDGFL3 KCNJ18 WDR62 LPCAT3 VPS72 PARP14 ADGRA1 TSTD2 SEC61A1 NDRG3 ZFP82 GTF3C1 GNAI3 ATP9A MELTF NFIB MTOR CRLF1 OR1M1 MYBPC3 CYP2A7 USH2A OR10J5 TTC21A ITIH4 USP26 TTLL6 NUP210 ZNF560 DGKA TUT7 SCN10A OR8H2 ATP8B3 HEATR5B OR5D18 KLF16 LGR5 TRPV3 SLC12A4 FGF13 CCDC88B SGO1 HLA-DQA1 LRRC4C ENPEP NFKBIL1 IL1R1 FNDC5 SAFB MACF1 PKDREJ TNFRSF14 ABCC1 OR8H3 TOX PTCH1 GPATCH1 TRIM71 C7orf25 SALL3 DEFB112 CFHR1 VPS28 CEP135 ATAD3C GNB1 UGGT1 ABCA7 LCT IL1R2 IFNW1 TRPV4 NUAK2 CACNA1B ZP3 MYT1L SUPT5H KLHDC3 ZAN TAF8 RNF186 RASGRP4 AJAP1 CUX2 MYSM1 PI4KB UBC ANKAR CD209 PCK1 ZMYM6 ZBTB3 ZCCHC14 KLHL13 COL7A1 ALDH3A1 EEF2K USP31 MCC GJA8 GRM7 BEGAIN LYPLA2 PYCR2 CPA4 MGAT5 FANCD2 MS4A15 NID1 SLC43A1 COL15A1 CPOX LTAP1 MCHR1 E2F8 SCYL2 TMPRSS7 SEC22B BAZ1B HDAC10 FAT3 DEPDC5 ZBTB11 FLYWCH1 SUV39H1 ZNF700 GLRX2 CAND2 DSTYK KCNJ9 MYO1F DLGAP4 MAGI1 OR4C12 COBL COQ8B RASEF C3 MYORG HIGD1A ERBB3 GINS2 TSPAN16 LSAMP OR56B4 CTU2 SPTBN4 DNAH8 CTNNBL1 LINGO2 LRRC1 TFAP2E DCST1 TGFBRAP1 ZMYM1 DISC1 NUP50 FHIP1B ALCAM SART1 CNOT4 KLC4 INO80D ANKRD27 TARBP1 MTCH2 MAPK8IP2 OR51Q1 LMOD2 ABL2 WNT7A LRP5 HP1BP3 DRD3 NAV3 B4GALT3 TRANK1 SMARCA4 PHF1 MOCS1 PGM5 CAVIN1 RNF39 INAVA IL1B MC3R CERS6 KALRN TRPM3 FMN2 AP1G1 ATP4A HMCN1 TRA2A KMT5B ASGR2 SLC39A1 OXTR CHD5 PITPNM1 SFPQ SCUBE2 SLC6A3 CST2 RGS7 KCND3 EIPR1 ROGDI FRMPD1 PNPLA6 ZNF77 SCN1A TBC1D8 COL6A6 PPP6R3 RNF111 XPNPEP3 PHF7 ADAMTS7 IFNA16 VAT1L OR51A7 SIPA1L3 ADAM9 TULP4 CAPN11 BRPF1 BOC FGF6 OR4C16 TRIM33 CEP20 SEC23B NOLC1 DNAJC13 OTUD7B HDX DHX8 RANGAP1 ZC4H2 KDELR2 AARS2 ALDH6A1 ATP2B4 GPR20 CACNA1E CYB5D2 SBF1 PRPH2 TTLL3 UAP1L1 AIFM1 SPTA1 PRR5L EPHA8 MAP3K5 USP48 ABCC10 ADCY9 EP400 ARID1A SHISAL1 TSEN2 TKFC CCNB3 ALG12 ADGRG4 CCDC144A KRT18 KNTC1 OR5F1 STK3 PTGFRN PEX14 TMEM201 LIN9 SUZ12 APOA5 GFPT1 RIF1 ZNF780A HUWE1 TPCN2 DNM2 MAG SPCS2 CHST10 UMOD ALDH3B1 ZFP14

Column: srep35270-s5.xls-NS_0_6_IMR90-Gene
Caption: Supplementary Table 1-4
Genes (2355): KDM5B TOMM70 NDC80 MYO1H MARVELD3 KDM2A GUCY1A2 DNAH11 MAP2K7 TRPM5 ZNF318 HIBCH ALDH1A1 NFATC3 NPHS2 CFHR4 SPHKAP MOGAT2 ASAP3 CDCA7L ZMIZ1 BMP2K SLC22A10 PTPN21 AKAP10 TFRC C1orf94 DRD1 CDC42BPB SKAP1 FKBP8 DYNC2H1 LMO2 NAA30 PTPRD TMPRSS11E FRG2C GALNT3 TCAF1 AFG1L STRN GPR84 IKZF4 SYT12 CD1A RABGEF1 PTCH2 SLC14A2 TMPRSS5 ARPP21 CYP21A2 FGF23 TTC33 KRT77 ARHGEF4 CXorf38 MTHFR LONRF2 SLC35F3 EXO1 PLIN1 ELMOD1 SLC4A2 ZNF136 MAPT ITIH1 HIF1AN ZNF536 TPBG MRGPRX3 KRT83 C5orf22 B3GNT2 NRK HPSE2 ECHS1 APBB1 PSMB10 PEX16 CEP97 JAK1 C2orf78 CIMIP4 STAT2 TCP11 QSOX1 PAFAH2 ZNF3 SLC10A1 IPO13 PEX7 NEU4 NDFIP2 KIF13A PSD4 CRB2 PARVB AFF1 NTRK1 CDK14 SBNO1 AFDN ZNF358 GDAP1L1 HDAC1 HHIP PRPF38B SLC39A5 PRB3 RASGRP4 ITPR1 MYF5 ZBTB16 SERPINB10 HGD ZNF277 COQ8B ZNF644 MICAL1 SEMA4C EIF2S2 TRIP10 FMO1 PCDHA6 CACNA1B CWC22 OR4C3 PIWIL4 ABHD2 TMPRSS7 KIF4A TBP PDE3B TRIM39 GOLGA5 OR5M1 PLEKHA7 CAPRIN1 AXDND1 AGAP5 WARS2 TAP2 FOXK1 DAXX ADGRD1 IFNA10 TRMT1L DIO1 EMP2 PDE3A OPN1SW ZPLD1 SYT15 ACADL CNOT12 TREML2 TRAF6 AOC2 RLF PPP2R5D SLC26A2 PHIP EFHD1 ITGA3 ITPR3 MPHOSPH9 MORC4 ABCC6 PDE4C DNHD1 CYP39A1 CRYGC NPSR1 UBR4 HRH1 ACSM3 SCEL NCOA4 SFPQ NPDC1 UBE3C TMEM68 TRIM6-TRIM34 ANO5 TGM4 SIPA1L1 ELMO2 CLYBL OSBPL11 ADAM15 CHD5 PHYHIPL PSME4 SERPINI2 ACTB TIMELESS OASL FCGBP LSM12 PGLYRP3 PLXNA4 DDX60 METTL25B CLGN ORC1 ALG10 PLEKHB2 RNASEL KIAA0586 ATP6V0D2 CDC50A SLC17A9 RHAG ZNF19 LRIG1 DNAI3 ZNF646 PTCHD3 TOM1L1 OR5L1 KIF21B CREBBP LEAP2 IFI27 ANGPTL5 GHDC REXO1 SPECC1 PPP6R2 TIMM44 CDKN2A ADGRF3 UCP1 C17orf78 PNPLA2 CLCNKA WTIP SPAG5 CD48 RSBN1L COBLL1 TOX2 ZNF165 TSNAXIP1 CYC1 NAA11 IL21R UBXN6 ZNF253 MYLK2 OSR2 PSORS1C2 SERINC3 IL22RA1 MID2 PTEN TNS3 ZNF257 CAMK2B ITGA4 MED31 RNF19B ANO10 SPATA7 ZNF138 CLCN1 AHR AP1S3 WT1 GJC1 GPLD1 ACACB LHX1 EIF4A1 SLC5A8 NUP160 TNFRSF8 LRFN1 GAMT KIAA1755 ZNF317 TSPAN14 NR1H3 PLCZ1 OR5K3 ING3 TRIM21 EFEMP1 GRIN1 TNRC18 GLYATL3 UGT2B11 TASP1 NBEAL2 KIF3B RGS7 ZNF639 XKR4 ZNF493 MEOX2 ELAPOR1 SMC2 ZNF311 USF3 OR5AK2 CREB3L3 PRKACG MC3R ZNF727 RNF115 ITGB7 MACIR TIMM50 RIPOR3 SLC22A2 NCAPD2 NOX4 CRB1 PRUNE2 PABPC4 ADAM2 SAA2 MPDZ ACTL8 MCM6 COL1A2 WDR87 SNTA1 CRY2 SYTL1 KCNH3 GDF6 ZBTB5 PPP1R16A FOXI3 ELAVL4 TOMM20 CDC42 MYH2 PRDM14 TTLL10 FANCE WIPI2 CAND1 KCNC2 ANGPT1 ITCH DIRAS3 PLEKHG6 RBM19 CA8 APEH ATP2A3 RNF13 ESPN KRT35 MLLT10 CHRDL2 ZNF557 EPS8L2 OSBPL8 SLC38A4 AEBP1 PPARGC1B ARG1 EDAR STAC2 ANKRD39 ATP13A5 RBM28 ANKRD45 CRTC2 NCBP1 GFRAL ANKRD37 STX4 ZNF829 ACSS3 KRT39 CBFA2T2 PAN2 BEST1 ITGA10 CLIP1 F3 UBXN7 RYR2 NOB1 THNSL1 SLC5A5 AADACL4 PAPLN ZNF429 CCDC63 SPAG4 DNTTIP2 ZNF185 WDR72 ZNF431 TP53 TBC1D15 YIPF2 HAUS5 PRR21 INSR KIF1B CELSR3 PLEKHH2 EIF4G2 PUS7L ITGA8 PYGM DENND4B DMGDH IL10RA XPOT ACSM1 ST8SIA4 ABHD6 NOL8 ZNF433 PSME3 KRABD3 PGD ANKDD1A DEPDC4 GPC6 SCG3 EIF3J SELENBP1 DGLUCY ASGR1 OR52E4 CARNMT1 DSE CDH26 CHMP4C FLCN LRP1B PFKL KALRN TBKBP1 SEC23B GPR65 TRIB2 SCLT1 TRIM56 CD109 KIF26B ADGRL3 OR2H2 SPP2 SIK3 HMGXB3 DAG1 EXD3 SYDE2 OR8I2 TDRD12 CDC42BPG LHX8 LRRC23 OTOA TCF20 FAM193A CRYZ TMEM209 DGKB STON2 OTOP1 SOCS6 RNF185 WDFY1 SNRNP35 GTF3C6 TIA1 SUCLG1 PDE4A KRTAP4-9 EVPLL PRB1 ACER1 F11 OR5D18 CRYGA TNPO2 GZMA PCOLCE MAP3K10 F5 FYCO1 NEDD9 STON1 VGLL3 MAG KCNK1 PAX3 PLXNC1 ZNF598 LEMD3 XPO6 H3C3 GRM1 MLLT3 ENKUR CYP2C19 PLEK2 ADH1A KBTBD4 DENND5B MAGI3 GDI1 STMN2 GRHL2 C16orf96 FBXL3 GAB1 THG1L ABCC8 FMN2 PPIP5K1 SRA1 MET ARID2 PTCH1 LUZP1 ANXA10 NHSL2 SPATA31H1 ARMCX1 GPR63 KRT13 ALPK3 ARHGAP44 PCDHA5 CLSTN2 EFHB WDR91 C7 ZNF655 RNF123 ZNF878 COASY PPARG PSKH2 E4F1 ODF1 SNTG2 NOM1 VWA1 HPSE FBXO38 SEC13 TET2 RGS8 ABHD16B OR52H1 EDN3 LAMB3 CNTN4 DOCK4 DENND3 GIMAP1 TNFRSF18 OTUD4 ARHGAP25 FICD POM121L12 GML TEX261 TAF2 SEMA3B CD2 KAT2B CHRM3 FBXO30 DLX6 ST8SIA1 GALM IFFO1 CPA6 BCKDK SNAI3 STAM TSPYL6 JARID2 PRPF4 CASD1 SASS6 RAB13 COL21A1 BRD2 MDH1B PRPH2 ZNF479 CPLX2 AKT1 AVPR1B SHQ1 ITPR2 CPXM2 MYOCD CKAP4 MRPL37 PSD PTCD3 SLC30A10 H2BC14 LUC7L2 PTPRG CYP2C8 B4GALNT2 SYCP1 NEK10 OR4X2 CCR4 RFC5 F2RL2 MGAT4A VGF OR5B17 CHDH ZNF624 MORC1 LRRC1 ADCY6 ZC3H18 E2F8 NAA15 SF3A2 PPP1R1C R3HDM1 BBS12 LRRC18 HNMT EVI5L FGF14 THUMPD3 CLASP1 MYH11 MED1 FAM171A1 CCDC91 PFN1 SLC19A2 TLR10 GCN1 SLC26A9 MPL ZNF562 FLRT2 STAG3 LTF AHCTF1 HTR7 TMEM169 C9orf152 SETD1B BACC1 TMEM131 OR52N2 AP2B1 INHBB RASA1 AFF3 WNT7A LRRC20 ANK3 CDC42BPA CHRD VPS35L ODF4 MMP27 ANKK1 IMPG1 BTBD16 TMC7 CFL1 OR11A1 DZANK1 TERF2 EPHA3 TGFB1I1 VRK1 WDR6 KIF21A ZBTB40 IL31RA ANKH ITGA7 KRT3 PDE8B MPV17 NLRP10 RC3H1 SUGP2 PHACTR4 IRF8 PLD1 ABI3BP TNFRSF21 TMEM52 ACACA ADAMTS17 ETV2 ANKRD24 TET1 SAP130 MCEE LMO7 KIRREL1 FHIP2A OR8H3 AGMO SV2C SLC38A1 FAM174B CALD1 STXBP5L DMKN KLF17 SENP5 PARP10 MIDN TNFAIP2 DDC CPXCR1 RASAL1 PASK SRGAP2 DPP4 NTS AHI1 FAM3D TAGAP GXYLT2 NXPH2 LGALS9C P4HTM PRKG2 PHF12 AGBL4 DYDC2 ZNF90 SNTB1 ARHGAP12 CAMSAP3 COL6A3 OR51E1 CALCR UBAP2L AKAP13 RERE ARSJ PA2G4 TIGD5 KCNH5 CEP57 YTHDF2 SKIC2 ARHGEF26 TBC1D8 MUCL3 PPIP5K2 SV2B DHX9 MFSD6L TRIM4 KCNA6 ALDH2 CALB2 ZNF398 ANKUB1 SYCP2L DCAF4 ZNF846 ASXL1 CLEC2L THOP1 ZNF682 MITF SH3KBP1 OR5B12 PRDM7 TSSK3 GRM5 URB2 TAF1L KTN1 CCDC17 ALDH6A1 CA12 FCRL5 SYT10 FLG2 NCOA7 TCP11L2 CHD7 SDC1 ZNF384 SMYD5 MED16 CUL4A IQCH CDH4 ZNF844 CD19 TATDN2 TMEM106A MICALL1 ALDH1A3 SYNRG SEMA3D WNT3A CIROZ MRPL47 HADHA SNW1 ANO2 SNRPB NSD3 TTF2 SORT1 NBR1 PDZRN4 ANKLE2 LOXL2 CTBP2 NDUFA9 HOXA11 RGS3 KRT34 TAF3 LCE2B PIK3C2G SLC35E3 HAO2 SRRM3 MYO1G ZNF687 SNED1 FOXN1 RAB6B GNAI3 CTC1 FBXL18 HBE1 CHD6 VAMP4 GLRA1 TTC17 GDF10 BMPER RFWD3 ZPBP P4HA3 TASOR CD5L ANKS4B IFNA14 OR5T1 HRH3 PHLPP2 CARNS1 ZNF569 EXOC4 FILIP1 DPPA5 KRTAP5-3 NCKAP5L LAMB4 TRAPPC9 LPP NUAK1 CPSF3 ANKRD36 DPYD TNNI2 LRTM2 ACAP1 SPATS1 GAL3ST4 NODAL GPRIN1 CEP250 TMPRSS12 CCDC110 ZNF589 KLC1 LRG1 DUSP10 ACAD10 GTF2I OR4D10 CARD11 ZNF699 CACNA1E ANPEP CTNS TMPRSS11D KCNK13 LIPF CCDC88A NAV2 KRTAP9-1 ULK2 LRP4 INSRR CRELD1 PHLDB2 DEF6 ZEB1 TMPRSS9 HAPLN2 ANKRD42 SLFN12L KCNS2 SVOP SLC2A5 MRGPRX2 GFRA2 SLC28A1 REV3L KCNV1 GBF1 WNK1 KIF14 PCDHA1 C17orf67 PIEZO1 ZFC3H1 IPO9 EPHA5 CACYBP WDR45 PLAAT3 CALY DLGAP3 MACF1 IK CNOT9 USP48 IFIH1 CPNE8 PTK7 MED23 BLK SBSN DBT KIDINS220 CASP1 HRNR RERG LGR6 POM121C ZNF492 CDC27 TEX10 OSCP1 OR52K2 TRIM26 ECSIT LY6K IQGAP3 SETD3 RCAN2 YJU2 TSLIG3A H2AC6 KIF7 PAOX BMP5 MCOLN3 PTPRB ZNF80 EIF3A ZFYVE28 ASB13 TDP1 ROR2 PTAFR BTNL3 TMEM135 PARP8 FBXO41 FGR RRN3 PKLR MYO6 EPAS1 TGOLN2 NOP14 PSMA3 DOCK9 DNMT1 LHX5 SLC44A2 AADACL3 C6orf118 TRIM46 HGF PHLDA1 CSMD3 TEAD4 KCTD19 UGCG MAP2K1 TEX9 ST3GAL6 HDAC5 DOCK10 BBS9 TMX2 SOX11 PSMB8 LRP1 CEP192 CADM3 PTHLH RIMS3 KRT37 ANKFN1 JCAD COL22A1 APCDD1 PAK2 PRICKLE1 TBC1D2B CCDC141 TMPRSS11F TAOK1 XPR1 BSN HAPSTR1 SLFN13 GABRP H2AC21 LIMA1 LIMK2 OR2F1 HSD17B1 PPP2R5A CFTR HHIPL2 RPP30 PTPRN2 MST1 SLC27A2 TRIM45 COPB1 EIF4G3 CDH12 TXNDC2 COL8A2 SLC25A29 MORC3 DOK3 OR5A2 TFAP2B RNF113B DDN KDM3A PLA1A ILDR1 PDF LRRC8E SSH3 RPL3L TPH1 MLLT6 CACNB1 JPH3 TYROBP MCTP2 SYNDIG1 IMPA2 PML FBXO40 ALB TRIM41 FABP4 GGA1 EPHA4 TPSAB1 ASH2L RUSC1 RAD21L1 A2ML1 LOXL1 MAST4 PREX2 TEKT3 SSBP1 IGF1 POM121 ARNT2 MUC5B CD200R1 SEMA4A ALPI TBX21 LMOD3 SYT9 LMX1A MYBPH PIK3CA STRC FCRL2 MAP1S RGPD4 ESRP2 PTN RPL18A PCDH9 ALAS2 INTS4 MUC3A NEK11 MBD5 ACAN IL1R2 ITIH5 VGLL4 TSPAN33 MLPH CDHR4 C16orf46 PELI3 SFT2D1 CCNK SCG2 INSC OR8J3 POLR1F ACMSD CNTF IL33R RABL2A DOCK1 RTEL1 CTAGE1 CAPZA3 SBNO2 METTL27 BAP1 LARP1 GCM2 ANO7 ZBTB4 SCGN RBAK BANP SLC5A7 RIMKLA NOBOX KGD4 IDO2 LUZP2 NFASC H1-4 BCAS1 DRD4 CELA2B ARIH1 MAP4K3 KRT36 FAM194C PCSK1 MYCT1 UGT2B28 TMEM92 AURKB BHLHE40 HERC3 OXTR ACSM2B KRTAP4-7 ECM1 LRP5 CEP68 UBE3B GINS4 MCF2L KPNA1 SDC3 DYSF NCOR2 WNT16 TMEM181 PRPF8 CACNA2D3 SPATA16 CATSPER4 SCRT2 ZNF573 CCDC102B KLHL1 PCDHA11 UBE2J1 SIDT2 UNC79 FGF6 TMEM186 MICAL2 DCAF6 TOPORS SIRPB2 HACL1 OGDH COBL IPO7 FANCG GRIA4 THAP12 KCNH8 EIF2AK1 ZNF91 COMP ECE1 A4GALT SPON1 SLITRK3 DNAI4 MRM1 OPHN1 HOXB7 ASB10 RPL37A MLYCD TET3 OR6P1 ABCC9 CHMP1A ZNF585B SERPINB4 ZNF212 EGR2 SPAG8 RBMXL2 OR10K2 FOXN4 SLC24A2 PAWR KBTBD3 METTL15 OR5H14 CEP350 MS4A5 NPHP4 DLD OR52M1 STK4 SLCO6A1 CCDC39 NIPBL DDX10 PCDHAC1 ZFP62 ARMC6 CNN3 RP1L1 ACP3 HTR4 MYO1A TACR3 MPEG1 PAQR6 ZMPSTE24 OR6Y1 KIAA1614 KIAA1217 RET VWA5B2 NRDC ZNF827 HSPA4L OR52E8 AUTS2 ZNF23 HOOK3 DBR1 ZNF430 PXMP4 POLM PODXL UBE2L6 ZNF300 MON2 DLEC1 FSIP2 BTN1A1 TRIM15 SIPA1L2 EPHB2 SEC62 EPB41 GSDMA PAPSS1 TBC1D5 PGR TAGLN3 SLC1A7 EMILIN1 HMX3 MED8 SIPA1L3 ZNF708 ZNF93 VPS4A ABCD2 ITM2A PRRT3 CTTNBP2NL MYLK4 SLC41A2 TRIP11 PRKN DNAJA3 PRL ERBB3 CCDC154 ACSM2A ZNF521 SLC6A5 SPAG17 CD2BP2 CYP2E1 ZMYND12 PLCB3 ADAMTS18 MTTP ADAD2 SART3 KIAA1143 RAPGEF5 SATB1 MGAT4C OR5M11 TAT PRICKLE2 IFNA21 MAP3K5 TNXB AQP8 NCF2 RIGI OR1G1 SPRR2E POLR3G TTLL9 PRKCZ CRY1 STAP1 RGS21 LAMA5 DCTN2 SEC14L5 SIRT2 NCBP3 FHIP1B FKBP9 GCOM1 ZNF717 LRRN3 MAU2 NAA40 PCDHB2 GPR162 IKBIP SLC25A34 GOT1L1 RS1 OR52D1 CELA1 PIK3R4 ANKRD12 OR9G4 GASK1A SLC44A4 MARK2 AURKA CD1C TSN ZC3H12A PDE7A IL17F CLSTN3 AMPD1 CACNA1I PSTPIP1 UTP11 CLSPN BAAT STK32C MYOM3 P2RX2 DNAJA4 ZNF585A GPR148 OPN5 XPO1 H1-2 UGT2B4 ITGAM TRIM34 KRTAP5-8 ADH1B XRN1 SLC45A1 CKAP5 SMG5 SLC35F4 RSL1D1 CYP8B1 P2RY2 ERO1B IQGAP1 ELP1 TPO RADX KIF17 RAB40C SLC41A1 ZNF100 KANK4 DNAAF1 LRRIQ3 THUMPD1 ETNK1 UGT2A3 TMEM198 AVPR1A SLC5A4 PRIM2 JAKMIP2 PTPN6 RTP1 POLRMT CALHM5 KRT38 DOCK3 AGBL2 ACVR1C ZNF484 YTHDF1 FLT4 NUMBL ZNF705A SAMD3 MBTPS1 CHRNB1 TNFSF4 THSD7A C19orf47 ZNF716 DTNBP1 CD8B PRSS3 NXPH4 COL15A1 DNAJB7 RCOR1 GLP1R GALNT1 CIMIP1 IGDCC4 CFB MOV10 RAB5A ATP2A2 MRGPRD GAS2L2 ZNF117 OAS2 EPHB3 OR6N1 BAIAP2L1 WDPCP ZNF22 CLPB IL20RA FHDC1 CDH1 SAMD9 MRPL23 AGGF1 RTN4RL2 PDE10A EXTL2 PHACTR2 ZUP1 ESRRB ZNF254 CNNM3 SEMA3G GTF2IRD1 XPO5 MCM3AP EPHB6 ETV3 TNN CYP2C18 MPP3 UBN1 CDCP1 ITGA5 GARIN4 TMCC1 POU4F2 SVOPL KRT85 TAC3 TAS1R2 UBE2E3 GBA2 MBD4 TFEC STIM2 ALDH1L1 SAG GJA8 PARP6 SLCO5A1 USP31 SCN3A ZWINT ATRNL1 FTCD STON1-GTF2A1L AOC3 CCDC159 ZNF462 MAS1L PSMA1 PNMT PLXNA2 MEOX1 SUGP1 STK38 ZNF700 CALML6 CRPPA TINAG DOT1L SLC5A10 AKR1B10 PCDH18 COL16A1 POGK C12orf56 PRTFDC1 TOM1 MOCS3 TEKT4 ALOX12 ARRB2 TMEFF1 LGSN ABCA1 PRR23B HLA-DRA CARMIL2 PARP3 USH2A ABCC11 ADAMTS7 PRDM16 AADAC PIGV DBNL KCNIP3 CDH18 OR2A42 NPAS2 C1orf141 SDF4 GNG4 SLC2A4RG ATP2B4 KRT9 SWT1 RSPO4 RANBP9 GNAL GRAMD1A ULK1 EPYC KCNK9 MBD6 TEKT1 TMEM202 OR5AN1 AASS RHBG AFF4 PCDHA9 SHH NTN4 RPS15 KRT27 DTX2 BICD1 JKAMP LRFN4 GPX6 ANKRD6 PYROXD2 CUL9 FAT1 WDR77 SAMD14 FRK RHOT1 MBD3L1 RCSD1 HS3ST4 RTN4RL1 ASXL3 HSPA12B HCK UBN2 PCNT HABP4 AKR1C4 ENAH INPP5J SGPP2 ARHGAP21 SERPINA3 LRRTM4 SLC13A1 CERKL CGNL1 FANCL SPOCD1 TNFRSF10B VANGL1 PPFIA4 GPR15 DTYMK ZNF714 ZNF85 ITIH2 TCOF1 OR13A1 PBXIP1 SEPTIN12 BIN2 HCAR1 PROZ PYHIN1 ZNF385B ASAH2 EXPH5 CDK4 KCNC1 PLCB4 GPC2 CLEC18A LPXN ZNF516 SLC44A3 RAD51AP2 PDE11A S100A9 GRM4 POLR1C EYA3 NLRC3 SLC5A1 PIWIL2 ARMC10 AGL ATXN2 EIF5B DIDO1 FBXW10 SSX1 WWP2 SAMTOR TUSC2 LRRC52 IRAG1 TRH DYNLT5 EDIL3 HMGCS2 KTI12 SEC63 PIP ZDHHC4 ITGAV FRMPD1 ZP2 PLG TTC21B SREBF2 GATA5 PRDM2 ARHGAP18 UNC13A JUN SLC15A2 CADM2 SDR9C7 FFAR2 CNTNAP5 MMRN2 TEX55 RUFY2 PTCD1 CHCHD5 AMBRA1 MNDA UTP4 ZNF506 RAE1 IL16 PTPN14 PTBP1 TP53BP2 ERP44 GPATCH2 VENTX PATJ IMPA1 ADCY1 RNF183 SPICE1 TLE1 RBM17 SHROOM4 TRPV5 ANO1 ZIC5 MSGN1 CDH13 COPS3 ALPP PCDH15 TFDP2 FAM234B NEK8 MOGAT1 TRIM11 HGFAC SFI1 IFT80 NCOA1 USP24 TRIM17 NISCH XYLB KLRC1 RHPN2 VPS13D HMGB4 SCARA3 NAGPA ADAR FLG ZNF420 TRPA1 PARD3B CATSPERE RFXANK PLXNA1 ZNF107 SLC9A4 OR5H6 COX8C PAK1 ZNF394 CD22 GPAT2 OR51E2 DENND2B DAB1 CADM1 GTF2A1 HEMGN THEMIS ZNF43 FOXS1 RBM34 CTU2 AP4B1 DCD ADORA3 ALS2 CCT3 NXT1 OR52A1 RAB11FIP2 IER3 ZNF558 VAV1 ADD2 EPS8 PPP1R14B KRTAP4-2 LCE1C TACC2 NBPF14 SF1 COL12A1 FILIP1L ACTR2 IQCK TMC1 ZDHHC15 PPP4R3A PFKM RAB3A ITGB3 VIPR1 RGS16 TMTC3 SLC17A2 CCL8 PLEKHG2 ACSL6 OR1A1 ZFYVE26 TMEM26 SH3BP5 KRTAP5-1 SPEN RIN1 PRR5 FRMPD2 OR8U3 NUP210L KCTD17 SPATC1 PMFBP1 FOLH1 ZNF594 HSP90AB1 KDM6B SLC4A1AP RGPD8 WDR49 SPATA4 CGN CYP2R1 NSD1 MMP24 RABEP2 RASSF4 NPR2 SYT17 NOP16 ZNF395 MARK3 SKIC8 NBPF3 SS18L1 CAMTA1 NFYC ZFP37 ZNF555 CUZD1 SLC11A1 PTPN5 ERI1 B3GALNT2 UNC5C CREB1 SLC18A2 MYO18A TRIM64C FMO4 CHD1 SPMIP7 OR56A1 ANXA3 RRP15 ACRBP OR51B2 KRTAP3-3 CCDC88C ARID4A TRERF1 C8A IWS1 ZFP14 NRXN1 ADAMTS6 CELF5 PPT2 AKAP9 RNF39 RPN1 SH3RF1 ACSS1 CYP2A7 CYP3A7 EDC3 FOXI1 TRPM8 RTN1 SKAP2 CAPN14 NPHP3 GLYATL1 FERRY3 WDR64 EDEM1 BCL11A ALG3 GPR83 NUFIP2 WAC TARBP1 CD101 DNAH1 SH2D4A DRD3 BCL2L10 RWDD1 H2AC20 DDB2 SACK1A ABCA13 TBX19 POGZ GSTM5 CXXC4 SRL UGT2B15 DLL1 MED12L ZNF334 PUF60 ANGPTL3 SEMA4D CRTC1 HTR6 ATP13A3 VWA3A FBXO39 ZFP3 C11orf86 CUBN SPTLC1 TMBIM1 CSDE1 SLC22A6 FN1 LCE2A CDHR3 DCHS1 PSMC3IP CNTD1 RPS6KA2 GLIS3 PRAMEF1 PPCDC PTPRK KMT5B EXOC6B NR2F1 FAM114A2 PTPN23 CAST BCO2 KLRK1 LGI2 ZNF527 SRRT NLRP14 PPP4R4 MYO15A PDZD2 RAG1 MRGPRE CADPS PRUNE1 GAS2 FASTKD5 PRKCQ DDX59 NRP1 ICMT ZNF214 GIMAP2 CCDC7 FSD1 CAD CDK2 SLC25A32 PUM3 EPHA1 NEIL1 LCE1B KIF24 SMPD1 PPRC1 UBB SOX10 OGFRL1 TMEM168 ADGRA1 PLD2 RIMS1 WWC1 MRPL51 BAZ2B ZNF440 ACOT2 ASTN1 CACNA2D4 ALK NIT1 PSRC1 JMJD1C INTS7 GNAQ GPR156 IGSF3 CENPT MLXIP ALS2CL GIN1 MAP2K3 LCP2 PAFAH1B1 CCDC89 TPRN DAGLA CPVL CLEC4F ATP6V1G3 AIG1 GHSR SYNGAP1 ERN2 COMMD2 SMG6 ARHGAP29 AGAP6 STAMBP GPR35 YTHDC1 ZNF626 OR51B5 GTF3C2 OR10C1 GRIA1 OVGP1 PIK3CB IFT43 PCDH7 NCOA2 PLEKHO2 SPTBN2 FBXO3 ABTB3 GBA1 NBAS TEX264 ANKRD22 AGFG2 CCR3 LUC7L CXCR2 PLPPR2 ENPP3 IFT57 HLA-DOA TMEM37 SMARCC2 HNRNPU OR4C12 GP9 DNAH6 ASB15 RADIL ZDHHC13 KIF25 ZNF680 TNS1 C10orf90 GAL3ST2 ASH1L MUTYH PTPN11 TSKU SPG11 USP49 RICTOR PDZK1 CENPF AGR2 CHAT DOK6 LRRC43 SEC23IP KCNMA1 RBM43 RBM45 DMRTA1 OAS1 COL3A1 MAP3K13 NFIC SGCE PPM1B ZNF92 XRCC2 HERC1 PAPPA2 SLC13A5 ABCC1 CPXM1 ABCA3 ZNF683 NRAS FREY1 LRRC17 KRI1 EDNRB OR51Q1 FTSJ1 SLC25A31 MUC20 CYSLTR1 TGM2 EPHB1 OPLAH ZBTB39 KLHL10 DDB1 CNDP1 ALOX15B OR5B2 NFAT5 ACSL1 GNAT2 BEST3 UBE2J2 ZDHHC23 LYST CLIP4 HCAR3 ADAMTS9 SPIC ZNF554 ZNF217 PTGFRN CA6 SELL MAP3K12 GABRR2 DUSP21 USP45 RBM44 LAMA4 SNX2 NPR1 SEMA4G OSBPL9 MDN1 MSH2 STX7 TIGD1 KCNF1 VEGFA COL5A3 CIMIP5 FKTN PPTC7 FAM135B TUT4 SLC8A3 IL6R CLCNKB NRP2 CCKBR SLC24A1 FAM13A LRTM1 NELL2 KSR1 ANGPTL8 HVCN1 AQP7 SLC60A1 ZNF469 PAX7 SERPINC1 IL36R NPAS4 OSBPL1A OR51G1 ARID4B TTC39B UNC80 SLC25A13 FXYD7 PKMYT1 SCN2A GLYAT LELP1 BDKRB2 NBPF15 CLEC3A YLPM1 SYT16 ELAPOR2 CIB2 RALA DCP1B TRIM7 NPTX2 TRMU ZNF638 CATSPERB NCR2 ZNF486 RBM27 ZNF652 DICER1 CLCA2 TADA2A ATXN7 GPD2 TNS4 HELLS KRT26 BHLHE23 TRMT11 ALKBH3 OR4X1 TMEM132B EPHA2 SETD2 PWWP3B KCNV2 WDR55 SRPK2 CST11 UGT1A1 RIN3 PHF21A SIGLEC1 HABP2 HS6ST3 NUP210 REV1 IGFN1 CPA3 ELOF1 SH3PXD2B CLEC10A HPR ZNF560 COL4A4 CASZ1 NELL1 ANKRD35 MAGI1 DDX52 ZNF507 ADH4 COG2 RAP2B FRAS1 LMO4 OR10A3 FAM120B PER2 TMC5 GALNT6 KLF15 MGLL MAP3K4 ZMAT4 FZR1 WNT2 GLCCI1 GRN ZNF737 TENT5B ARL6IP5 TRDN CHKB ISL2 STX3 OR6K3 PCARE CSGALNACT1 TEX47 MSH3 OR5L2 PI4KB NEK2 WNT5B RWDD3 SLC8A1 SLX4 KLHL11 PIKFYVE SAR1A COL4A2 WFS1 DAO SI LMNA CAPN13 UBXN11 UACA ANKS1A TPP1 ZNF385D NEUROD2 SERPINI1 NLRC4 S100Z BABAM2 SPZ1 SNX4 ANO4 HDAC10 SMG1 KPLCE RRM2 CPD PLXNB1 LYNX1 FAT4 OR5AR1 RUBCN ANTXR1 MEN1 PRRG3 MS4A14 LAPTM4B RORB KIF20B SHCBP1L DKK4 MTUS1 DDI1 ZNF208 CFAP410 C1QTNF4 RANBP2 LTO1 HTR3A FAM13C PCDHAC2 FBXW12 PSMC2
